Paper: PMC12329683
Gene lists read by software from the paper's tables and supplementary files (Rummagene). Names were converted to human gene symbols, whatever the organism studied; row order is not kept.

Column: NIHMS2099519-supplement-3.xlsx-Table_S2-Unnamed_6
Genes (433): ACP5, ACTB, ACTG1, ACTN4, ACTR3, ADGRG3, ADRM1, AKR1B1, ALKBH7, ANAPC11, ANP32A, ANXA1, ANXA2, ANXA5, AOAH, AP1S1, AP3S1, APOBEC3G, APOL2, ARF5, ARF6, ARHGDIA, ARPC1A, ARPC2, ARPC4, ATG101, ATG3, ATOX1, ATP5F1A, ATP5F1C, ATP5MC1, ATP5MC3, ATP5MJ, ATP6V0B, B2M, BACC1, BANF1, BAX, BCL2, BHLHE40, BUD23, CAMK2B, CANX, CAP1, CAPG, CAPZA2, CAPZB, CARHSP1, CBX3, CCNL1, CCT3, CCT4, CCT5, CCT8, CD37, CD48, CD52, CD63, CD69, CD81, CD82, CD83, CD99, CDC42, CDKN1A, CELF1, CFD, CFL1, CHD4, CHID1, CHMP2A, CHSY1, CIAO2B, CIB1, CLIC1, CLPTM1, CMC1, CMIP, COMMD4, COPE, COPS6, COPS8, CORO1A, COTL1, COX20, COX5A, COX7A2, COX8A, CREM, CST3, CTSA, CXCR4, CYBA, CYC1, DBF4, DBNL, DCTN3, DDIT4, DDX5, DHDDS, DHRS7, DNAJA1, DNAJB1, DNAJC2, DOK2, DYNLRB1, EED, EIF2S2, EIF3G, EIF4A1, EIF4A2, EIF5, ELOB, ELOC, EMP3, ENO1, ENSA, ENTPD1, EPAS1, ERP44, ESYT1, ETFB, ETS1, EVL, EZH2, FAM107B, FASLG, FBLN1, FERMT3, FES, FGFBP2, FGR, FHL2, FKBP8, FRMD4B, FTH1, FTL, FURIN, GADD45B, GADD45GIP1, GDI2, GHITM, GLIPR2, GLRX, GMFG, GNA15, GNAS, GNB1, GNLY, GPAA1, GPR183, GPR65, GSDMD, GSN, GSTK1, GSTP1, GZMA, GZMB, GZMH, GZMK, GZMM, H2AX, H2AZ1, H2AZ2, HCST, HERPUD1, HIP1R, HMGN1, HNRNPA2B1, HNRNPM, HSBP1, HSD17B10, HSP90AB1, HSP90B1, HSPA5, HSPA8, HSPD1, HSPE1-MOB4, HYPK, ID2, ID3, ILK, IQGAP1, IRF1, ITGAM, ITGB2, ITM2B, ITM2C, ITPA, JARID2, JPT1, KCTD10, KCTD14, KLF6, KLRB1, KLRD1, KMT2E, LAIR1, LBH, LCP1, LDHA, LDHB, LGALS1, LGALS3, LIMD2, LIMS1, LITAF, LMAN2, LRRC28, LRRFIP1, LSM7, LSP1, LTB, LYZ, MAP3K8, MAPKBP1, MDH1, MDH2, MDP1, MEF2A, MFGE8, MIF, MIIP, MLF2, MRPL41, MRPL52, MRPS34, MSN, MTDH, MTPN, MTSS1, MVP, MYH9, MYL12A, MYL12B, MYL6, MYLIP, MYO1D, MYO1E, NCAM1, NCBP2, NCOR1, NDFIP2, NDUFA11, NDUFA12, NDUFAB1, NDUFB1, NDUFB10, NDUFB2, NDUFB4, NDUFB6, NDUFB9, NDUFS6, NDUFS7, NFKB1, NFKBIA, NFKBID, NFKBIZ, NKG7, NOP53, NR4A1, NR4A2, NR4A3, NT5C, NT5E, NUCB1, NUCB2, NUCKS1, OAZ1, OPLAH, OPTN, OTUD5, PCSK1N, PDCD5, PDIA6, PECAM1, PET100, PFN1, PHPT1, PIH1D1, PIK3R1, PLAAT3, PLAAT4, PMVK, PNRC1, POLR2I, POMP, PPIB, PPM1G, PPP1R15A, PPP1R18, PPP4C, PPP6R1, PRDX5, PRDX6, PREX1, PRMT1, PRMT9, PRSS57, PSMA1, PSMA4, PSMA5, PSMA6, PSMA7, PSMB1, PSMB2, PSMB3, PSMB6, PSMB8, PSMC3, PSMD8, PSME1, PSME2, PTP4A1, PTPMT1, PTPN6, PTPRC, PYCARD, RABAC1, RAMP1, RAN, RANBP1, RAP1B, RBM38, RBX1, RGS16, RHOA, RHOC, RNASET2, RPL17, RPL17-C18orf32, RPL23, RPL28, RPL37A, RPS19, RPS27L, RPS6KA1, RRAS2, RTN4, RUNX3, S100A10, S100A4, S100A6, SAP18, SARNP, SAT1, SCP2, SDCBP, SDF2L1, SEC11A, SEC11C, SEC61B, SEPTIN11, SEPTIN9, SERPINB1, SERPINB6, SERPINF1, SERTAD1, SESN2, SF3B6, SFT2D1, SH2D2A, SH3BGRL3, SIGLEC6, SIK1, SLC25A3, SLC25A39, SLC25A4, SLC25A5, SLC2A11, SNRPB, SNRPB2, SNRPE, SNRPG, SOCS1, SORL1, SPCS1, SPCS2, SPCS3, SQSTM1, SRI, SRP14, SRP9, SSR4, STAT3, SUB1, SUMO1, SURF1, SURF4, SYF2, SYNGR2, TAGLN2, TALDO1, TCEA1, TENT5C, TGFB1, TIMM13, TLE4, TMED3, TMED9, TMEM258, TMEM59, TPM3, TPM4, TRA2B, TRAPPC1, TSC22D3, TUBA1B, TUBA4A, TUBB, TUBB4B, UBE2L3, UBE2S, UQCRB, UQCRC1, VAMP5, VAMP8, VASP, VDAC2, VEGFA, VIM, WDR1, XRCC5, YJEFN3, YPEL5, YWHAB, YWHAQ, ZC3H15, ZFAND6, ZFP36, ZFP36L1, ZFP36L2, ZNF331

Column: NIHMS2099519-supplement-3.xlsx-Table_S2-Unnamed_15
Genes (212): ABHD2, ADGRE5, ADGRG1, ADGRG3, ADGRG5, AFAP1L2, AGRN, AHNAK, AKNA, APBA2, AREG, ARHGAP9, ARHGEF1, ARHGEF2, ARID3B, ARL4C, ATP10A, B3GNT7, B4GALNT1, B4GALT1, BCL2L11, BHLHE40, BTG2, C11orf96, CAMK1, CAPG, CARD11, CCL5, CCND2, CD248, CD300A, CD7, CD96, CDKN1B, CEBPB, CKLF, CLDND2, CLEC2D, COL1A2, COL4A1, COL4A2, COL6A3, COTL1, CRACR2B, CREM, CRISPLD2, CSF1, CTSB, CTSW, CXCR4, CYBA, DAPK2, DCN, DOK2, DPF3, DRAXIN, DUSP1, EFHD2, EGR1, EHBP1L1, ENTPD1, EOMES, EPAS1, ERI1, EVL, FBLN1, FCER1G, FCGR3A, FGR, FN1, FOSL2, FTH1, GFOD1, GNG2, GNLY, GNPTAB, GOLIM4, GPD2, GSAP, GSTP1, GZMA, GZMB, GZMM, HAVCR2, HOPX, HSH2D, HSPB1, IFI44L, IGFBP1, IGFBP3, IGFBP4, IGFBP5, IGFBP7, IL18RAP, IL2RB, IL7R, INPP5A, IRF8, ITGAD, ITGAX, JAG2, JUN, JUND, KCTD17, KLF2, KLRC3, KLRD1, KLRG1, KLRK1, KSR1, LASP1, LGALS3, LILRB1, LIMD2, LITAF, LTBP3, LUM, MAML3, MDM2, MEF2A, MKNK1, MMP2, MROH1, MT2A, MYO1E, NACC1, NCAM1, NCR1, NKG7, NR4A1, NR4A2, NUDT14, ORAI2, OSBPL3, PARP8, PDE4A, PDZD4, PFKFB3, PIK3R6, PISD, PITPNM2, PLAC8, PLCG2, PLEC, PRF1, PRG2, PRKCB, PRMT2IP, PSTPIP1, PTGDR, PTGIS, PTPN18, PTPN6, RASA3, RASGRP2, REL, RGS3, RHOB, RIPOR2, RNF187, RUNX3, SAMD3, SAT1, SELL, SEMA4D, SERPINE1, SGSM2, SH2D2A, SLA, SLC12A8, SLC25A39, SLC2A1, SLC44A1, SLC7A6, SOCS2, SOD2, SPARC, SPINK2, SPON2, SPTSSB, SRGAP3, SRGN, STAT3, SYNE1, SYNE2, SYNGR1, SYNGR2, TBX21, TESC, TGFBR1, TGM2, THEMIS2, TIMP1, TIMP2, TIMP3, TNFAIP3, TNFRSF18, TPM4, TRAF5, TRMT2A, TSC22D3, TTLL3, TYROBP, UBASH3B, UGCG, VIM, VMP1, WDFY2, ZBTB16, ZEB2, ZFP36, ZFP36L1

Column: NIHMS2099519-supplement-5.xlsx-Table_S4_-_DE_genes-Unnamed_5
Genes (218): A2M, ACTG1, AHNAK, AIF1, ANXA1, ANXA2, APOBEC3A, APOE, ASB2, ATP5MG, ATP5MJ, ATP5PO, BCL2A1, C12orf57, C1QC, CAP1, CCL2, CCNI, CCNL1, CD14, CD248, CD48, CD52, CD63, CD69, CD7, CFD, CHCHD2, CIB1, CLIC1, CLSTN3, CMC1, CMC2, CMPK2, COL1A1, COL1A2, COL3A1, COL5A1, COMMD6, COTL1, COX14, COX4I1, CREM, CST3, CST7, CTNNBIP1, CTSB, CUL2, CWC15, CXCL8, CYB5A, DCN, DDIT4, EGR1, EIF2AK2, FAM89B, FBLN1, FHL2, FLOT1, FOSB, FRG1, FRMD4B, FTH1, G0S2, GADD45B, GAPDHS, GLUL, GPNMB, GPR183, GPX4, GRN, GZMA, GZMM, HBA2, HLA-DMA, HLA-DPA1, HOPX, HSPD1, HSPE1-MOB4, ID2, IER3, IFI30, IFI44, IFI44L, IGFBP1, IGFBP2, IGFBP4, IGFBP6, IL1B, IL4R, ISG20, JTB, KLF6, KLRD1, LAX1, LCK, LGALS1, LRRC28, LTBP3, LUM, LYZ, MAP2K2, MAP2K3, MED4, MFNG, MICOS10, MICOS13, MIF, MMP2, MT-CO2, MT-CO3, MT-CYB, MT-ND4, MT2A, MX1, MYO1G, NACA2, NKG7, NR4A1, NSUN4, NUDC, PABPC1, PDCD5, PECAM1, PFDN5, PFKFB3, PIK3R1, PLEKHF1, PLSCR1, PMVK, POLR1H, POLR2J, PRG2, PRSS57, PSAP, PSMB9, PTP4A1, PTPRC, RASGEF1B, RASSF5, RBM38, RBM8A, RNASET2, RPA3, RPL10L, RPL11, RPL14, RPL17, RPL18A, RPL26, RPL30, RPL31, RPL36, RPL9, RPLP2, RPS10, RPS11, RPS13, RPS2, RPS24, RPS27, RPS29, RPS9, S100A4, S100A6, S100A8, S100A9, SAMD3, SAT1, SELENOH, SERPINE1, SERPINF1, SERTAD1, SH3BGRL3, SHFL, SKAP1, SLC16A3, SLC2A11, SLIRP, SNU13, SOD2, SPINK2, STAT1, STK11, STK25, STX3, SYF2, SYNGR1, TALDO1, TAPBP, TGFB1, TIMP1, TIMP3, TMA7, TMSB4X, TNFRSF1B, TNIP2, TPT1, TRAF1, TRIM22, TRIR, TSC22D3, TSPO, TYROBP, UBE2L3, UQCRH, USP15, USP18, VIM, VMO1, XAF1, XPC, ZBP1, ZBTB1, ZDHHC14, ZFP36, ZFP36L1, ZYX
